Paper: PMC11781222
Source: Rummagene, which extracts columns of genes from supplementary tables. Genes are given as human symbols even where the study used another organism, and not in the table's order.

Column: pyae038.nxml-Table_2-Gene_name
Genes (9): IL12A, IL12B, IL13, TNF, IL11, CXCL8, IL4, IL6, CRP
